Paper: PMC11530132
Source: Rummagene, which extracts columns of genes from supplementary tables. Genes are given as human symbols even where the study used another organism, and not in the table's order.

Column: jciinsight-9-180992-s097.xlsx-S1_SMA_vs_Control_DEGs-Gene_ID
Genes (479): LDLR, CHRNG, ITPRIP, IRS1, SHISA2, IGF2BP3, UTRN, SLC47A2, ORC6, PPP1R16B, CHCHD10, IRAG2, SLC6A6, ANKRD29, ARHGAP31, RANBP17, S1PR1, MT1M, DCUN1D3, UPP1, GPATCH2, ALG10B, CPNE8, NASP, ACSS2, LRPPRC, NENF, RND1, PCBD1, BMX, ADAMTSL1, NFKB2, MELTF, LEFTY2, TM4SF1, RWDD1, SAA1, SLIRP, SH3BGRL2, SELP, ZNF217, MYCL, GLIS3, BTG1, ADAMTS18, FJX1, RPGR, CA1, CNBD2, MYEF2, IRF1, DUSP3, CRABP2, LAMA1, FANCD2, COL25A1, NRXN1, SEMA3B, SYNGR1, SLC4A8, MCF2L2, TNNT2, RRM2, LRRC8C, PECAM1, CTTNBP2NL, ABCB1, ATP2B2, RFLNA, COL8A2, NEDD9, ITGA3, SH3TC2, NDUFA6, RHOD, ERRFI1, MT2A, ATP5PF, PDE10A, STC2, ZNF541, MID1IP1, PPIF, CBLB, DNAH11, RGPD5, CCDC178, ITSN2, NDUFAF2, APIP, COL4A6, PTX3, MID1, MAF, RPL37A, PGP, ECPAS, AGBL3, CACNA1C, TIPE3, AFF4, GOLGA7B, FAM78A, GRIN2B, PLVAP, F11R, SLC16A3, SYT1, GOLGA6L10, TSPYL2, FAM117B, CIART, SPIDR, CENPK, ZSCAN25, MYC, SAMD4A, CDK17, AIF1L, ZNF326, CSMD2, RILPL2, MAS1, ATP5ME, ITPKC, FAM241A, DUSP5, MRPL34, PGAM2, HOOK2, TACR1, GPATCH2L, NDUFS5, LGR6, CHODL, OR4D9, ZFP36, ZFC3H1, PIGA, ANO2, TAB2, DHRS7C, RCAN1, ESYT3, ATP5MK, ADCY7, COA6, GPR4, INTS13, RNF150, HRK, CPS1, TIGD4, PHLDA2, FAM43B, GRHL1, COX16, MN1, SMN1, CD109, ELN, ARC, HDDC2, THBS4, CDH24, LYPD1, TRPM3, GADD45B, ADAMTS1, SCNN1B, ADM, GARNL3, POLR2I, MYLK4, TXNL4A, NR4A2, ZC3H12A, LRG1, DYRK3, DNASE1L3, POU6F2, DSC2, YWHAG, HEATR5B, SOCS2, HS3ST1, SLC16A14, TMEM126A, MYORG, ZP3, AAMDC, ENTPD3, ZNF664, ALMS1, C2CD5, APOLD1, KLF4, SLITRK5, CNTN2, NFKBIZ, CFAP221, GKAP1, MIER1, NANOS1, IL21R, TRAF3IP2, RNF125, AK1, MPPED2, NDUFB1, COMTD1, DOCK5, SV2C, GSTM3, UQCRB, USP44, PLEKHG1, BHLHE41, TMOD2, TNNI3, ATP5PD, C11orf96, SPOCK2, NPNT, GNB4, DBI, MYBPC2, AKAP12, KCTD16, YIPF2, GNG5, XPO4, SPECC1, PPP1R15A, TRIP10, ACKR1, C2CD4B, SPEN, SEC14L5, CELSR1, ALKBH7, SNAI1, CXCL3, SLC2A3, SLC25A30, CYP26B1, MCUR1, TPPP, KCNJ6, CISD3, INHBB, NHLH2, PIK3R3, PDE2A, VCAM1, TG, HDGFL3, TUBA8, TLE5, EML2, PLCE1, PLCXD3, ANXA8, TIPARP, SCX, BSN, MYH2, DLG3, KLHL3, ZNG1F, SHANK2, ATP7B, PAG1, SERPINA5, MAFA, HOXD8, MCTP2, TNFAIP3, NOMO3, GTF2IRD2B, HELB, SLC24A4, NRG4, CIMAP3, SERPINE1, NREP, CSRNP3, CCN1, SOX8, TMEM217, CD22, FOSL1, CCL2, NRXN3, CFAP91, HCAR3, SLC30A3, MAFF, MASP1, NXT1, ICAM1, GADD45A, DNLZ, ZNF222, CD83, ANGPT2, PTPRE, ARL6IP1, NOSTRIN, NOS1AP, SIM1, MIDN, SPTLC2, EPAS1, NCALD, PTPRK, PLCG2, C10orf67, SELENOW, ACTN3, ADGRL4, SLC6A11, CCDC3, KRT8, RET, MIB2, TET3, MRPL23, COL19A1, FAT3, CYP3A5, PGR, ATP5MG, SPARCL1, PRDM16, GTF2IRD2, PDLIM2, SREBF1, UGCG, DOCK10, FCGBP, PNP, ATP5PO, ELL2, PAPPA, MYOCD, ASXL3, SCN2A, KGD4, N4BP2L1, NEBL, SLC10A6, HGF, SLC24A2, CDKN1A, RBP7, PHF10, DSG2, MYOC, ZNF331, CPT1A, PPP1R3C, FGF18, RAB27A, KCNK3, CCDC15, CCRL2, LRRIQ3, TPT1, RAB20, GPCPD1, COX7A1, BCL10, TSC22D1, LRTM3, KNL1, MCM10, ATP5MJ, SIVA1, RNF152, PRELID2, TNFRSF10D, NMNAT2, MYOF, NFIL3, TEX30, PTPRD, ARID5A, TNFRSF10B, HOXC11, PPM1D, HOXC8, CACNA1A, ALKAL2, FLII, TNFAIP2, KCNMB1, FMOD, ETS2, PAPPA2, TMEM120B, SIK1, CCNL1, TAT, ARL5B, PDP1, SRGAP2, MSRB2, DBP, ZNF85, FAM227A, BLM, DDHD1, CYP21A2, CPLANE1, CMC2, CXADR, TPM1, KLHL4, SOCS3, COX6B1, ABHD14A, MUC16, THBD, MLLT6, SPATA17, NDUFB4, SRGAP1, TNXB, CCL14, SPON2, TIMM8A, SLC25A25, TMEM255B, CACNB4, DSP, LSM5, SERTAD1, LRCH3, CD163L1, CDC42EP3, NME2, TRIM38, ABHD2, PRDM1, FADS2, PHLDA1, NCOA7, NR1D1, ZBTB44, CCDC122, FOSL2, OPRM1, FOXC1, COA8, GALNT15, EDNRB, DNAH14, CSRNP1, ST6GALNAC3, UNC79, ABCC4, CNTNAP3B, LRRN4CL, AGMAT, EMP1, RAPGEF4, JTB, ARID5B, TUSC3, CCNG1, SMIM26, IKZF3, NR1D2, MCTP1, CIAO2A, SOX17, SLC1A2, MYO5C

Column: jciinsight-9-180992-s097.xlsx-S3_mir1targets_overlap-Gene_Symbol
Genes (1337): PRDM5, CNN3, CITED2, VGLL4, INTS2, ATXN1L, GCLC, LSM8, DCBLD2, SHROOM3, GNPTAB, TBC1D15, TMEM59, SLC8A1, PRR16, ASH2L, SLC31A1, MS4A1, ZFPM2, NEDD9, SEC11A, CHD7, CD164, WDFY1, MSI2, SH3GL1, ZBTB4, EIF4E, HYDIN, PFDN1, ZNF92, MRTFA, EFNB2, SRI, PICALM, STC2, PRR27, TMEM242, KLK10, STK39, PHAX, MAP3K8, TTI1, TMEM260, PNO1, MYO15A, RABGAP1L, FPGT, MAPK1, SLC1A2, SLC35B4, ENTPD1, PGCKA1, API5, ADAM12, DICER1, CERS2, RAD54B, IL17A, TGFB3, HIF1AN, H3-5, PALLD, HNRNPD, CDK14, C2orf69, PTPN1, XKR4, NADK, OLFML2A, NEXMIF, PTAR1, SEC22C, FAM91A1, LDAH, ZNF586, COIL, ATF2, ASXL2, MMUT, GLE1, DCP2, ZC3H6, BHMT, CDH19, IL3, ZNF684, SLC15A2, AMOT, POTEF, TYW3, TGIF1, ZMYND8, CRTAC1, SLC17A6, JARID2, CARMIL1, SCN8A, MYOCD, IGFBP7, ATRX, POM121C, GNB4, ASXL3, HNRNPK, TMOD3, EAF1, SGMS2, TBX3, DLG4, SRSF5, LPP, SLC25A40, EHMT2, PKN2, ZNF280C, TMEM39A, GMFB, SYT15, TRPS1, CASP3, SENP6, YOD1, RNF148, NDEL1, NPM1, GUCY1A2, NAMPT, RORA, HACD3, DAAM1, TEX35, MNT, ARFGEF3, NAB1, TSPOAP1, TRAPPC6B, SNX2, PDHA1, NOTCH3, ZNF780B, ARL10, PPP1R3B, HMGN3, SP2, FEZ2, TMEM132D, SRGN, OAT, WASF2, ANP32E, TMEM178A, CLDND1, TBCCD1, ZNF566, AP1G1, PAX5, SLC9A8, EML3, CFAP263, UBN2, ROCK1, ZNF268, WDR20, NME2, PRSS21, CEP112, ZNF236, EVA1C, BOLL, AP1S1, PIK3C2A, KLK13, CDC73, LIX1, FGF17, KANK4, CBL, TRA2B, CTBP2, CDC42SE2, IPO9, MAN1C1, KMT5B, PWP1, TSHZ2, TRIM31, MRPS18C, SPRN, SNTB1, GC, CBX6, COCH, MMD, SLC30A5, KCNC2, SSR3, ZFP36L2, C6orf89, ZNF273, FSTL4, TPM1, INMT, PLEKHO2, AMBRA1, MAP1A, NANP, CDH8, FAIM, SLC39A9, BTD, ORC6, PALS1, COL19A1, AOC3, CAGE1, ZNF24, TAB3, MMRN1, USP33, RASA1, ADAMTS6, SMARCC1, SRGAP2, CNOT7, TENT5D, SYAP1, GGCX, TMSB4X, ZNF677, CFAP97, LEO1, PNP, ARHGAP32, SULT1A4, ZNF516, STARD13, KRT77, EEIG1, CISD1, SH3PXD2B, HIPK3, NEK7, INTS6L, TRAPPC14, FNIP1, LMAN1, MRO, KLHL11, DGKH, YWHAZ, CETN3, SUZ12, GLYR1, TRANK1, TBP, ABHD2, SKIDA1, SLC6A11, IREB2, EDNRB, TASOR, TMEM35B, RRBP1, DHX15, ZC3H12C, PCDHB13, FNDC3B, ATP6V1A, LRRC19, SLC25A53, ARPP19, NCOA7, CREBL2, RNGTT, KDM6A, ERRFI1, CWC15, BDNF, EDN1, C14orf132, ABCC5, SH3BGRL3, CISD3, FXN, PPAT, UBXN7, GPR6, PTPN14, PABIR1, ANKRD27, MAP4K3, POLD4, SH3BGRL, CYP4B1, SCAI, DAB2IP, DACH1, MAML2, RGS8, GNL3L, SMIM14, HGF, PAX7, SMG7, SLC7A2, ETFBKMT, CCAR1, FGD4, CYP2U1, E2F5, FIP1L1, SLC45A4, PPM1H, PGBD5, PPP4R3B, TGIF2, SAMD10, MRPL50, BET1, HS3ST3B1, SULF1, HEATR5B, PTPRS, NUP50, RUMY2, FRMD6, CPEB2, HDAC4, RYBP, SLC71A1, CEBPZ, MARK1, SOX5, ANP32B, VTI1A, ZNF112, STARD7, DHFR, ZNF827, TRMT5, PRKRA, AOPEP, RICTOR, DCLK1, MIER1, PDCD2, ZNF322, RAB5A, GRK6, UHMK1, SMAP1, LRPAP1, CORO1B, CREB5, IP6K2, CWH43, SLC28A3, DOCK4, SLC8A2, UQCR10, RFLNB, KCTD13, TFAP2C, MPZ, GPCPD1, MAL2, CAPRIN1, NANOS1, CXCR4, PLXNA4, DDX5, ELOF1, DMXL1, C15orf62, SLC25A22, HIVEP2, MICB, ARK2C, SRXN1, PRR23C, IQCJ, WDR1, HNRNPU, ABI2, ARID2, SAMD8, CAND1, CLTC, NOVA1, PDCD4, KLHL15, IGF1, MTRR, BCL11B, SLC35G1, SOX6, BLCAP, BLOC1S4, PLPPR4, RSPO3, PAK3, GUCY1A1, AAK1, ETNK1, ZRANB3, TMEM51, AGTR1, RNF141, TAGLN2, ARSD, C9orf153, LRRK1, FLI1, CDC42SE1, ANKRD13C, BHLHE22, LRRC75A, TNS3, METTL21A, TMEM120B, CPE, RUNX1T1, ZNF146, LRRC8A, IFT52, PLEKHA3, SF3B3, NAALADL2, PLAG1, GABRA4, HACD4, DLG2, EPPIN, GPR137C, ACER2, FUCA1, PTPRG, CCDC146, FUBP1, PAIP2B, PML, PHLDB2, ACKR4, COG5, YPEL2, TSPAN13, TECPR2, GRHL1, RPS6KA6, USP38, SLC39A10, PAFAH1B1, ARG2, ZNF804A, FNBP1L, WASL, NFAT5, ADPGK, SOCS4, CPT1A, KIF2A, FBXW7, C3orf80, FN1, MAB21L1, N4BP2, NPNT, TRAPPC3, NUB1, STAG2, PABPC1L2A, C2orf68, MGAT4A, BAG4, PAPOLA, MTSS1, HSP90B1, FGF14, CD38, CHD9, ZNF365, BCL11A, ITGB1BP1, OSTF1, INTS6, CCDC82, ADAMTSL3, ANKRD23, CCNG2, TEAD1, CIB4, GPR52, RAB11FIP2, RIT2, LRAT, ZNF326, CYP7A1, VSIG1, IL6, ALDH3A2, CHST11, FAM81A, SETD5, EHF, RNF8, GSK3B, ISY1-RAB43, SUSD1, SLC25A30, SLC37A3, KANK1, CLSPN, HSD17B11, GRK3, STX6, PGD, SH3BGRL2, NECTIN3, CDK6, CPLX2, SNAI2, EDA, SPRING1, RIMS4, SYN2, TMCC1, FUT3, TMEM135, MAPK8, ANKRD29, DYDC2, AZIN1, KCNB1, TBCK, THOC7, FAM13C, LRRC8B, ZNF567, NLRP14, EXOC2, KCTD10, TFE3, SLC35F5, GPR26, CDC42BPA, AGPAT1, PTH, LYLDT1, ZNF281, TAF1B, LONRF2, CASK, CILK1, DBT, NUS1, ARPC1A, ASPN, CCDC170, GMNC, CLDN10, RASSF5, KDELR2, HIGD1A, ZNF280D, SRSF1, PWWP3B, EBPL, ANXA4, FBXL14, FNDC3A, FAM162A, HYCC1, PAQR5, DRD1, FUT9, SPRED1, MXD1, SFRP1, ELAPOR2, SPMIP4, RBFOX1, MAP4K2, ADCY1, FAM169A, HNRNPLL, ABHD13, NSF, FYB1, HNMT, NFATC2, CDC14A, ACTB, ZIC5, NAA15, SLC25A36, ZDHHC15, DHFR2, ANKIB1, OTX2, MCHR1, MMP8, PPARGC1A, NXT2, SEMA3A, PGRMC2, RNF145, TSPAN4, BACH2, TTC3, ACSL6, SATB2, MAPK10, MON2, UNC119B, PIK3C2B, SLC38A3, GAS7, JMJD6, SLC26A2, CHST9, BSCL2, CERT1, PRUNE2, ROBO2, DDX17, HIKESHI, SLC24A2, ZNF800, ATG13, SMU1, SH2D4A, CLCN5, NALCN, SS18, PBX1, RSBN1, DOP1B, BBIP1, ERCC6L2, RPS6KA5, ELF1, MAP3K1, SAMSN1, PNRC1, GIT1, SERPINB8, C9orf152, ASRGL1, TBC1D7, DMRTA1, NDFIP2, HNRNPA3, GEN1, MEOX2, RNF6, LIFR, NRP1, GLIS2, PIKFYVE, UCHL5, SLC10A7, TTC7B, TEX2, ATE1, TRMT13, DNAAF10, KRAS, LRCH1, KLHL42, TAF2, G6PD, ZNF354C, MCTP1, SLC16A3, TNPO1, STEAP2, TMEM243, MINDY2, PIEZO2, EREG, MED31, GPSM1, AKAP11, ZDHHC21, GLS, SPATS2L, GALNT10, ZNF711, ZNF302, C1orf94, EID1, RCAN2, PHIP, NETO1, HOOK1, ERAP1, RUMY4, SLC35B3, ATP11C, DMRT2, HAS3, PGM2, TLCD3A, ARL5B, DIPK2A, CTNNA2, GLCCI1, CALM1, TNPO2, PDE7A, HELZ2, LASP1, KLHL36, MOSMO, RAB14, WNK3, E2F3, SPTBN1, SCAF11, RIT1, EFCAB5, CAAP1, MAN2A1, SNX6, VPS54, GRIA3, PPM1L, ZEB2, GPR158, COMMD8, CFAP20DC, EMX2, CCSAP, PRDM10, AOAH, PRKCE, EPC1, OR51E2, ASH1L, CPED1, DYNAP, TRIM2, NOL4L, POTEM, ZNF250, TSHZ1, TSC22D2, NLN, WIPF2, SYN3, SATB1, NETO2, CDC37L1, DDHD1, ADGRA3, ANXA2, RP2, COMMD2, TMTC1, KIAA0825, FSTL1, RGS7, PHLPP2, KLHDC7A, POLR2K, ANKRD34B, SNX18, ARPC3, CCL2, MEX3C, NUCKS1, NBEA, ALDH6A1, CHSY1, SLC40A1, TTR, CSH2, PDK3, ZNF547, CPEB1, IPMK, IMPACT, NEGR1, WNT3, ALG1, NDFIP1, RIMKLB, PABPC1L2B, RBMS3, IL26, DIS3L2, C6orf47, TM4SF1, TPPP, CSMD3, CNOT4, ZNF57, RTL9, LMLN, CYLD, SOWAHC, SACK1A, PABPC4L, HMBOX1, SMCHD1, UBAP2L, PTPRK, WDFY3, YES1, ARID1A, SLC38A2, RUMY1, HACE1, VCL, MRAS, KAT6A, SLC25A25, PARP11, SPATA13, IPO8, PPIB, NEDD4L, CREM, HNRNPA1L2, PROX2, GOLPH3, ID4, DENND1B, RFX5, POLE, CUL4B, VPS50, ZBTB6, RIMOC1, SLCO1B1, NINJ1, GAN, PSIP1, USF3, BPNT1, FKBP5, FOXP1, TWF1, AXL, PUM2, NEUROD1, ANKDD1B, WEE1, ARHGEF3, SHTN1, H6PD, TMEM64, ACOT13, PARVA, IFI44L, SAFB2, C7, TNRC6C, SEC23B, CACNA2D1, SEC23IP, SEMA6D, TOX3, RUMY3, ZNF215, TBC1D5, ARF4, MGAT5, YWHAQ, FRS2, RUFY2, TMEM232, PGAP4, PHTF1, GAS2L1, NR4A3, AGTR2, PRPF40A, MEA1, MAP2, MTCL2, MYCT1, ADAR, LRIT3, RNF19A, CAVIN2, PIRT, ZFP36L1, GLCE, PURA, H3-3B, PHF6, CAMK2A, MAPKBP1, SHANK2, UGCG, PEMT, NMBR, ZNF771, BCL7A, RBM46, HEYL, WDR48, PRKACB, UBE2D3, SHPK, MMD2, SDC2, UBXN2B, RFX3, LEPR, C19orf44, TMIGD3, ZFYVE19, MYLK, GAK, CABLES1, MECP2, HNRNPF, FBP1, MTX1, DCAF12L1, ZNF580, UBE2L6, TRUB1, FGA, COL25A1, C2CD4B, CAV2, PDGFA, TMEM192, OSBPL7, MPP7, PCARE, SORBS1, THRB, EIF1AX, SLC44A1, LCOR, GNPAT, NOTCH2, LHX9, PJA2, TRIM6, MET, DKK1, CSMD1, RTN4IP1, GOLGA7, GASK1B, HIC2, ITGB8, XAF1, TGFBR3, ZNF704, MATR3, PSKH1, SULT1A3, IFT20, THAP12, PIP4P1, C1GALT1, ACAP2, PTBP1, UBE3A, CAP1, WAPL, NEURL2, ELOVL2, GNPDA2, FRMD3, HIVEP3, GIPC2, TMEM47, LAMP2, DEXI, CDC42, COL13A1, TPM4, STK17B, OAS2, HMGN1, MXD4, SRSF9, FBXO33, SLC18B1, NALF1, NT5C1B-RDH14, ENTPD7, PEAK1, YIPF5, CSNK1G3, CCND2, PLEKHA1, SNAP25, FOXO3, AFG1L, HMGCR, CNOT6L, MR1, GNE, PHF24, FAM120A, SERP1, CLN5, S100A7A, ARCN1, MACIR, CCDC32, PAX6, CNEP1R1, SLC29A3, SLC7A11, EYA4, LMBR1, ITGA8, SMARCB1, DAP, RNF138, C10orf88, JOSD1, RARB, PDE6A, CSTA, EPHB1, STXBP5, POM121, HLA-DQA1, CDKL5, ZC3H4, TMEFF2, TRIO, RP1, SEC62, XRN1, TSPYL4, SF3B1, RAB8A, DCUN1D5, IGFBP5, SKIC8, RAB33B, CR2, POGK, CIPC, HNRNPA1, GDF6, SFRP2, PAG1, GPR85, C2CD5, KAT6B, CHML, C6orf120, PRR14L, BTAF1, ARFIP1, JRKL, HOXB4, DNAI7, RAB3C, SRSF6, CD2AP, CFLAR, MCAT, MPEG1, VPS13D, SLC46A3, ATP6V1B2, UBR5, XIAP, EDRF1, BMERB1, DNM3, PI15, RAB43, AMER2, TRPC3, PPP4R2, INSM1, SPEG, AKAP12, KNOP1, KTN1, RALGAPA1, UBE4A, CLDN12, MMGT1, OSBP, PPP2R5A, DTL, GTF2B, PDE12, CELF2, SPCS1, DDX3X, IQCK, DDX55, NCOA1, PAX3, CLCN3, TMEM106B, MAP3K3, GNB1, ETS1, IKBKB, ARHGAP21, MPLKIP, NUDCD2, KANK3, BSN, CHD6, KCNMB2, MCM6, SNTB2, AVL9, MYCN, TENM1, ZCCHC8, NFATC3, ITK, DGKE, GCH1, PDCD10, SPTLC3, HP1BP3, TIMP3, CCND1, TKT, STMN2, MYEF2, SMYD4, NDRG3, AJUBA, RAD18, KCNIP3, ZNF407, RUNDC3B, GABRA3, KIAA1958, SREK1, TRPC7, PDHX, TACR1, ZNF260, ZNF226, CDKN2AIP, SLC35A3, RNF38, MECOM, CLEC2D, FBXO3, ZBTB41, CHP1, TSPAN9, PLAAT4, MYBL1, TMOD2, EPB41L2, PASK, AURKA, AHR, NIN, NET1, KDM2B, SLC30A9, STUM, BCL2L11, ARF3, FAM168B, PHF3, PPM1K, TBX18, FER, C16orf46, BICD1, GJA1, LRRC49, C5orf22, CSN2, BCKDHB, PRPF39, ATRNL1, CYB5B, XPO6, SYT1, KLF13, ZNF655, CEP135, SEC61A1, PDIK1L, GH2, ATP8B1, RNF40, COL4A3, YTHDC1, RSBN1L, TM9SF3, MED10, RAP1B, PRKCI, SP7, FOSB, SLC16A7, PLEKHS1, SLC35D3, UNC50, RNF213, ARHGAP20, NR3C1, ANKS1B, FRAS1, DIP2A, TCF7L2, MSANTD2, SLC44A2, ZNF43, STXBP4, LRCH2, VPS45, RNF125, LIPI, ZKSCAN8, SETBP1, DGKG, MBLAC2, THBS1, SANBR, VAMP2, MAX, KALRN, SUCNR1, ACVR1C, MIPOL1, NR4A2, ZBTB21, PTMA, TAOK3, HSPD1, SH3TC2, ZMYM5, SLC2A13, LMNTD1, ZIK1, UST, JPH2, SLC35A1, HSD11B1L, PTGS1, PCDH17, SCAND3, MBTD1, WFDC6, BMP3, WBP1L, NIPAL2, NECTIN2, TDP1, RFWD3, ZNF367, ZNF582, VAMP4, ZMAT3, SLC25A19, TNKS2, TPM3, CLOCK, SOX9, PNRC2, AP3D1, CXCL6, GLUL, KCNJ2, PSMA7, NME1-NME2, PSMA2, ZBTB7A, PACS2, WWC1, SEC22B, FBXO45, CNTNAP2, PYGO1, KIF3A, VEGFA, RAB22A, ATG14, LRATD1, UTRN, FAM168A, ABCB7, CCL11, TACC1, ARHGAP18, KLF4, UBE2H, LEF1, KHSRP, HAND2, RAB11FIP1, OSBPL10, ZEB1, AP1B1, TOMM70, SEL1L, PPM1G, DLG1, KMT2E, PIM1, MED1, GNG5, RBM27, UBN1, CAMK1D, KCNE3, ZNF264, UBXN10, GTF3C1, PREX1, ZNF235, ONECUT2, GPD2, ZC3H7B, LNX1, RPRD2, BCLAF3, NUCLEOLIN, CORO1C, CTTNBP2NL, SMAD4, PFN2, TCHHL1, SERPINB9, SNED1, SEC63, BORA

Column: jciinsight-9-180992-s097.xlsx-S3_mir1targets_overlap-Upregulated_Degs_in_SMA_that_overlap_with_miR_targets
Genes (52): SH3TC2, ABHD2, NCOA7, SLC25A25, EDNRB, DDHD1, GRHL1, AKAP12, MIER1, COL25A1, UTRN, ASXL3, GPCPD1, ARL5B, PAG1, NR4A2, SLC24A2, CPT1A, PTPRK, PNP, ZNF326, SYT1, SRGAP2, KLF4, UGCG, MYOCD, HEATR5B, C2CD4B, MYEF2, NPNT, SLC6A11, STC2, CCL2, MCTP1, SLC16A3, BSN, NEDD9, ERRFI1, TM4SF1, SHANK2, TACR1, TMOD2, ORC6, GNB4, COL19A1, CTTNBP2NL, C2CD5, SLC1A2, HGF, RNF125, ANKRD29, SH3BGRL2

Column: jciinsight-9-180992-s097.xlsx-S4_MitoCarta_overlap-Human_Mitocarta_v3_list
Genes (1133): MMADHC, SLC25A21, MAOA, ACOT13, MRM2, NDUFA1, NDUFAF1, NFS1, SPATA20, MT-ATP8, MUL1, DNM1L, SPRYD4, NUDT9, NDUFS8, GDAP1, MTARC2, MCCD1, GFM1, GSTK1, TUFM, KARS1, MRPL48, FARS2, GTPBP6, LIAS, MIPEP, GPAT2, C15orf61, ALAS2, TMLHE, NBR1, COX7A1, AGPAT4, AKR7A2, TOMM70, ME2, COX7B2, MOCS1, MRPL11, SUCLG1, MCEE, SIRT5, GATB, NDUFA13, DMAC2L, COX6B1, TIMM23, PTRH2, MICOS10, PRKN, UQCC1, NDUFB4, MRPL37, NUDT6, ACOT7, NDUFB3, RPUSD4, SFXN3, TIMCC, COX5A, FAHD2A, STX17, HDHD3, PMPCA, SLC25A16, SLC25A51, CARS2, LDHB, NDUFA8, FMC1, NDUFA10, YBEY, MRPL40, ETFA, OCIAD2, CMC1, ATP5PD, DNAJA3, LYRM9, NUDT19, FH, SPTLC2, VDAC2, CRY1, CSKMT, MT-ND1, CROT, SLC25A19, ENDOG, PDK3, MMAB, ETFB, SLC25A4, RMDN1, SLC25A22, ALDH4A1, FASTKD5, IBA57, MRPS30, LRPPRC, AKAP1, MPC2, SPHKAP, ADHFE1, ATP23, RFK, MPV17L2, PNPO, AMT, LETMD1, TRMT61B, CA5A, SLC30A9, SLC25A36, C8orf82, HTD2, VDAC1, QTRT1, SNAP29, MRPL32, ABHD11, HTRA2, MTIF2, PDP2, ALDH3A2, MRPL51, MRPL9, MRPS23, DAP3, MTERF1, ASPNAT, NMNAT3, COX17, COX8A, AIFM3, SFXN4, TIMM17A, MTG1, ALDH1L2, AFG1L, DLST, COMT, TIMM13, MRPL35, SDSL, CHCHD10, APEX1, RAB24, NEU4, GPT2, BCL2L13, USP30, ATP5ME, MRPS6, HMGCL, RHOT2, SOD1, TOMM40, PUS1, SFXN5, PMPCB, MRPS14, MCAT, MYO19, NDUFV1, MRPS17, SLC25A52, MIMS2, CPS1, MFN2, ECI1, BLOC1S1, NDUFS6, GLYAT, NDUFB1, ACSF3, ME3, ABCB6, MRPL17, COX11, NDUFA7, MTERF3, MRPS26, SPHK2, ABAT, METTL8, SLC25A31, NDUFB8, C2orf69, COQ7, SLC25A34, ALKBH1, MIGA2, NLRX1, ACADM, CYP27B1, TIMM44, SLC25A23, SDHAF2, CHPT1, AASS, ARMCX1, METTL15, COQ4, ATP5F1B, MGST3, PUSL1, MRPL43, HSCB, GARS1, PLGRKT, BOK, SLC25A15, MRPS31, AMACR, MICU1, RSAD1, NDUFS7, MICU2, COQ2, MTFR1, THNSL1, MPV17L, ATAD1, PRDX2, UCP1, PRKACA, HIGD1A, MRPS12, COX19, PXMP2, RTL10, MRPL55, TST, HSDL1, ISOC2, CKMT1B, DTYMK, ACAD8, TRUB2, MRPL16, OXR1, MRPL20, TOMM7, MRPL54, MLYCD, WARS2, DCAKD, OPA1, AGXT, BID, GLUD1, MARS2, SDHAF4, MIMS1, ATP5F1C, MRPL22, MARCHF5, PTCD1, NLN, SLC25A26, PAICS, GRPEL2, TFAM, PPOX, LIG3, IMMP2L, ABCD3, DBT, MRPL21, MRPL1, C5orf63, SFXN1, SLC25A5, ATP5F1D, NDUFB2, SDR39U1, L2HGDH, ACSS1, MRPL24, BOLA1, NUDT2, SLC25A39, MIX23, SLC25A41, PTPMT1, MRPL2, MCRIP2, LETM2, CMPK2, BNIP3L, PAM16, GOT2, ALDH9A1, MRPL12, DELE1, MT-ND5, PRELID3B, CCDC51, GLRX5, CEP89, ATPSCKMT, ALDH1L1, CPT1B, MDH2, THG1L, HAO2, PLPBP, PYCR1, SLC25A30, PCCA, NUDT8, NIPSNAP1, OGDH, TRIT1, ARF5, MPC1L, RARS2, MRPL53, IDH3A, HCCS, STOML2, ETFBKMT, HIBCH, PET117, ALDH6A1, TMEM143, PTCD3, PHB1, MTFR2, PPM1K, AK3, SDHB, MTCH1, COQ9, SUGCT, SLC25A46, LARS2, PRSS35, MRPL39, UNG, NSUN4, MRPL10, CYP11A1, HSD17B4, GLYCTK, PYCR2, ECHS1, CYP24A1, SLC25A14, MAVS, GATD3, PGS1, PICK1, RPIA, TOMM6, COA3, MTRFR, NARS2, SLC25A42, TDRKH, SLC25A45, VPS13D, NDUFV3, SLC25A35, SLC25A28, ALKBH7, BCKDK, CASP8, CYP27A1, SLC25A37, BIK, MRPS2, COX7A2L, NDUFA3, OSGEPL1, TXN2, COX4I2, COX18, COX6A2, ECHDC3, ATP5MC2, ARMCX6, TXNRD2, OTC, NIPSNAP2, SLC25A47, EXOG, CHCHD7, COQ10B, MTRES1, MCL1, COX20, TIMM29, DHRS1, PNKD, MTFR1L, CPOX, NGRN, NAXD, RNASEH1, MTX3, BCKDHB, PLSCR3, SLC25A1, GADD45GIP1, STYXL1, PARK7, VDAC3, DGUOK, PXMP4, MRPL33, COA6, ACLY, NDUFA6, GCDH, TMEM126A, ATAD3A, APOOL, FECH, METTL5, BCKDHA, NIT1, PMAIP1, ADCK2, OXCT1, COA8, UQCRC2, GRPEL1, TIMM10B, PRXL2A, MPV17, NRDC, HEMK1, UQCC3, MMUT, CMC4, MRPL3, ARL2, CHCHD5, LYRM2, PITRM1, DNAJC4, DHTKD1, CASP3, TOMM40L, UQCRFS1, DMGDH, PNPT1, OGDHL, LDHAL6B, NIPSNAP3A, RDH14, AIFM2, PDHB, DUT, MICOS13, CHCHD3, FDXR, DARS2, COMTD1, NT5DC3, MRPL38, NDUFB7, SDHD, NAGS, TIMM9, NDUFAF8, ETFRF1, NDUFA9, DIABLO, COX4I1, CISD1, SPATA19, GLDC, MSRB3, MTX1, YRDC, PDF, PPIF, SDHAF3, NDUFAF3, HINT1, PDHX, POLB, COX7B, EARS2, ARMCX2, DHRS4, RCC1L, PARL, NT5DC2, AGK, PRIMPOL, MT-ND3, SPG7, PDHA1, PTCD2, MCU, UCP3, ATP5MF-PTCD1, ACOT2, AURKAIP1, PARS2, MCUB, TRMU, SETD9, COQ8A, TEFM, QRSL1, OMA1, ABCB8, BCS1L, MRPS10, MRPL47, LETM1, BCO2, PREPL, STAR, GPX1, NDUFS3, TMEM11, CYC1, NT5M, UQCRC1, NOCT, ACADVL, QDPR, ALDH18A1, LIPT1, TIMM21, HADH, ATP5MK, PET100, MRPL30, NAXE, BAK1, SYNJ2BP, BCL2L11, SLC8B1, GLOD4, DNLZ, PPTC7, MRPL49, FABP1, MRPS28, MRPL18, ECHDC2, GOLPH3, SLC25A6, DHX30, ARMC10, PRELID1, MRPL23, MCCC2, SLC25A32, MTCH2, SLC25A10, COX16, PGAM5, TRMT2B, HSPD1, BCL2L10, TOP3A, ATP5MC1, CASP9, GHITM, MTERF2, POLG2, CHCHD2, DMAC2, CHCHD4, MT-ND4, SCP2, DDX28, COX10, DNAJC15, SDHA, TMEM70, SLC25A38, COA7, MACROD1, CS, PTRH1, CRYZ, NUDT5, NFU1, TOMM5, UQCRH, HSDL2, SLC25A40, FASTKD1, AGPAT5, ACOT9, SLC25A33, BCL2, NSUN3, GTPBP3, ECH1, SDHC, SERHL2, SND1, PISD, COQ3, BDH1, NDUFA2, SEPTIN4, SLIRP, DMPK, REXO2, RTN4IP1, DMAC1, MPC1, ATP5MF, ATP5PF, CBR3, MGME1, GLS2, PABPC5, TMEM205, PLD6, SMIM8, FASTKD4, LYPLAL1, PDK1, DBI, TIMM8A, ALAS1, GUF1, MRPS35, MRPL41, SLC25A25, MRPL19, SAMM50, DHODH, MRPL27, SLC25A27, EPHX2, NDUFAF2, RMDN3, TIMM17B, CKMT1A, TOMM22, IFI27, FHIT, HTATIP2, FKBP10, UQCR10, COQ10A, SLC25A13, AFG3L2, DUS2, MRPS27, FIS1, NDUFAF4, UQCRQ, AK2, PYURF, ACOD1, ECHDC1, FXN, ACADSB, PC, MRPL44, PRDX6, ACAD9, VARS2, MRPL50, MT-CO3, CAT, SLC25A11, HAGH, ALDH5A1, PDE2A, NDUFB10, MRPL4, NDUFA12, NDUFA5, NDUFS1, TIMMDC1, CLPX, TRAP1, MRRF, APOO, CHDH, ADCK1, CYB5B, CMC2, SARS2, MUTYH, ECI2, TIMM8B, PRDX5, GPX4, RPUSD3, MRPL36, ACO2, AUH, MYG1, SSBP1, HADHB, FAHD1, TSPO, SLC25A48, MTG2, LAP3, CA5B, DHRS7B, CKMT2, YME1L1, MRS2, BPHL, ACADS, MRPL42, PNPLA8, BAX, SHMT2, GCAT, MISO1, COASY, SLC25A3, GATC, ACADL, MTHFD1L, PHYH, ACCS, AHCYL1, PINK1, YARS2, TRNT1, NDUFB6, DECR1, ACSM2B, SMDT1, ATP5MJ, AKAP10, FASTKD2, UQCC2, MIEF1, OGG1, ACACB, NDUFA11, SDHAF1, MRPL45, PDPR, PDK4, NDUFS5, MT-ATP6, POLRMT, D2HGDH, ISCA1, CHCHD1, ABCD1, ATPAF2, PHB2, MTHFD2, ANGEL2, COQ5, MT-CO2, STOM, ROMO1, MRPL15, DGLUCY, THEM5, PDP1, OCIAD1, ATAD3B, FAM185A, ATP5IF1, COQ8B, BNIP3, ABCB7, LDHD, MRPS25, METTL4, PIGBOS1, PEX11B, ECSIT, DNAJC30, SUOX, UQCRB, AKR1B10, SPIRE1, FUNDC1, RDH13, DNAJC19, AGMAT, SUCLA2, TARS2, PRORP, GPD2, IDE, ADCK5, ACSF2, GRHPR, IARS2, SARDH, ABHD10, TWNK, TSFM, FPGS, LONP1, VWA8, ALDH7A1, MIEF2, SLC25A44, MRPS5, SURF1, MRPL58, PRODH2, MAIP1, NSUN2, BOLA3, OXA1L, NIF3L1, OSBPL1A, CCDC90B, MRM3, MRPS34, RMND1, ATP5MC3, MFN1, PANK2, TFB1M, NDUFAF7, SERAC1, EXD2, NIPSNAP3B, NDUFB5, SMIM20, HINT2, GLRX2, NME6, ACACA, ACAD11, CDK5RAP1, SLC25A43, MRPS21, NDUFS2, ACAA1, MGARP, TMEM186, LYPLA1, FUNDC2, TRMT5, SIRT4, MRPS24, COX7A2, CPT2, COXFA4L3, OXCT2, HDHD5, OXSM, COA5, KMO, MECR, ACSS3, SUPV3L1, ARG2, RBFA, ETHE1, POLG, SIRT3, TAMM41, GRSF1, FDX2, GUK1, SPR, MTX2, OXLD1, LYRM1, TRMT10C, ACSM3, UQCC4, CYP11B2, POLDIP2, FASN, TOMM20, OXNAD1, COX14, SLC25A53, NDUFB9, SELENOO, HSPE1, SFXN2, ACAD10, PRODH, THEM4, LYRM4, PRDX3, DLD, TMEM65, OAT, GCSH, C1QBP, HSPA9, MTHFD2L, TIMM22, COA4, BCAT2, GSTZ1, POLQ, UCP2, ETFDH, AADAT, ATP5F1A, IVD, KYAT3, DNA2, AIFM1, BBC3, PDK2, MMAA, FLAD1, XPNPEP3, IMMP1L, HOGA1, ATP5F1E, MTRF1, DNAJC28, NUDT13, PDSS1, CYCS, CPT1A, PCBD2, MRPS18B, COX6A1, TMEM126B, SLC25A24, LIPT2, ACSM1, MALSU1, FDPS, MRPL14, ACP6, PCK2, MRPL13, TSTD1, ABCD2, CPT1C, MTO1, HEBP1, MRPS22, NTHL1, GFER, ABCA9, CLYBL, NDUFAF6, ACSL1, MRPS15, NIT2, MTARC1, TACO1, MT-ND6, ATP5PB, SLC25A29, BAD, MRPS18A, MT-ND2, COX15, AARS2, COX6C, MTPAP, TRIAP1, RIDA, PCCB, NDUFAF5, ALDH1B1, ATP5MG, FBXL4, IMMT, MICU3, RECQL4, BCL2L1, DCXR, ANTKMT, GLUD2, SUCLG2, DHRS2, CRAT, PDHA2, PRELID3A, ERAL1, SCO1, ACOT11, MSRA, SQOR, GLS, TTC19, COXFA4, MIGA1, MPST, IDH3B, PTGES2, MRM1, TRMT1, NDUFAB1, COX7C, ALDH2, NOA1, NDUFB11, CYB5R3, SLC25A12, MTERF4, NDUFS4, GTPBP10, PRELID2, NME3, MRPL52, CRLS1, MT-CO1, EHHADH, NDUFC2, MRPS11, TK2, ACSM4, MSRB2, TMEM177, MRPL34, UQCR11, MTFP1, CYP11B1, AGXT2, COX8C, ISCA2, TIMM50, TOMM20L, DLAT, MRPL28, NDUFC1, KGD4, MTRF1L, FOXRED1, ELAC2, MAOB, RAB5IF, NME4, LACTB, HIGD2A, MGST1, SLC25A18, SOD2, MRPS16, ISCU, FDX1, ACAA2, BCL2L2, PTGR3, TOMM34, HSD17B8, NADK2, FASTK, OPA3, LACTB2, MCUR1, MRPS33, MRPL46, TOP1MT, TMEM14C, EFHD1, GATM, MRPS18C, TCAIM, STARD7, MCCC1, ADCY10, GSR, PPA2, HARS2, MRPL57, MTIF3, GPAM, COX5B, TFB2M, ABCB10, DNAJC11, ATP5PO, LYRM7, CHCHD6, FASTKD3, CISD3, COX6B2, ACSM2A, MT-CYB, PIF1, HADHA, METAP1D, MRPS9, FKBP8, HMGCS2, BCL2A1, CBR4, HPDL, NNT, MTFMT, MTHFS, MFF, HSD17B10, IDH2, FAM162A, ACAT1, TIMM10, METTL17, FTMT, GFM2, SCO2, CLPP, ACSM5, MRPS7, COA1, CLPB, ARMCX3, NUBPL, ATPAF1, AK4, CCDC127, HIBADH, COQ6, IDI1, C6orf136, FTH1, IDH3G, HINT3, PDE12, SLC25A20, PDSS2, NDUFV2, PRDX4, TXNRD1, ACSL6, RHOT1, MT-ND4L

Column: jciinsight-9-180992-s097.xlsx-S4_MitoCarta_overlap-Genes_overlapping_with_SMA_DEGs
Genes (43): NDUFA6, LRPPRC, MRPL23, NDUFB4, ATP5PF, ALKBH7, TMEM126A, NDUFAF2, ATP5MG, SLC25A30, KGD4, PRELID2, ATP5MJ, CISD3, ATP5MK, PDE2A, DBI, PPIF, ATP5ME, ATP5PO, NDUFB1, AGMAT, ATP5PD, DNLZ, CMC2, CPS1, CHCHD10, UQCRB, MCUR1, NDUFS5, SLC25A25, SLIRP, COX7A1, COA6, CPT1A, PDP1, SPTLC2, MRPL34, COX16, MSRB2, COX6B1, TIMM8A, COMTD1
